Paper: PMC12385877
Source: Rummagene, which extracts columns of genes from supplementary tables. Genes are given as human symbols even where the study used another organism, and not in the table's order.

Column: genes-16-00920.nxml-Table_1-Gene
Genes (12): AXIN1, PBRM1, KRAS, FGFR2, CDKN2A, ARID1A, RASSF1, BAP1, CTNNB1, TERT, TP53, SMAD4
